Paper: PMC10768635
Source: Rummagene, which extracts columns of genes from supplementary tables. Genes are given as human symbols even where the study used another organism, and not in the table's order.

Column: 43588_2022_352_MOESM5_ESM.xlsx-Supplementary_Data_2___List_of-Supplementary_Data_3_List_of_all_marker_genes_for_the_FoxO-induced_single-cell_gene_expression_data_imputed_by_TIGERS-TT
Caption: cholesterol transporter 2 (NPC2) (Supplementary Figs. 7 and 8 and Supplementary Data 2 and **3**)  List of marker genes for FoxO
Genes (326): IER3, TBCA, HSPD1, TUBA1A, TUBB, CD24, NAP1L1, RPS17, RPS3, DBI, VAMP2, ID3, GPX1, JUN, NPM1, NDUFB11, NPTX2, HSP90AA1, ANXA2, TM4SF4, COTL1, RPS27A, HNRNPA1, FABP5, FTL, EEF1D, TTR, HSP90B1, CCNI, RPL18A, SAT1, RPS21, B2M, COMMD6, NOP53, PTMA, RPS26, ATP6V0E1, NDUFS5, ATP5MF, PEBP1, HINT1, SNRPD2, SEC11A, PEMT, RPL32, CYP2E1, ATP5MK, SLC25A3, RPLP2, CALM1, SSR4, EEF2, RPL15, CST3, RACK1, LAMP1, CLU, ARL6IP4, EIF4B, RPS28, RPL27A, ZFP36L2, GC, ATP6V0B, TMSB10, YWHAQ, RPL14, PTPRN, TMEM176A, CHGB, FAU, HSPA8, PPY, RPL24, CLTA, CD151, RPL36AL, RPL10A, RPS29, NDUFA6, RPL6, SERPINA1, UQCR10, PRSS23, FTH1, CYSTM1, NLRP1, SEC61G, MYL6, RGS4, EPCAM, COX4I1, UCHL1, CATSPERE, COX8A, EIF3E, EIF3F, RAC1, CHAC2, FXYD3, NAA20, EIF3H, ANAPC16, SERF2, PCSK1N, ABCC8, RPS3A, STMN2, TUBB1, PSMA7, RPS19, COX5A, RPL23, RPS20, S100A6, ACTB, RBP4, COX6A1, TPPP3, FAAP20, RPS5, ATP5MC1, LTAP1, RPL19, HSPE1, CSTB, HMGN1, UBC, SEC61B, ATP5F1D, CHCHD2, SLC30A8, RPL10, PPP1R1A, CALM2, SAT2, RPL7, TTC3, RPL34, TOMM20, RPL8, PHPT1, COX7A2L, GAD2, CD63, QDPR, SLC25A6, RPS18, RPL35, VIM, CFL1, RPL4, LOXL4, RPS14, KCNMA1, CIRBP, PFN1, ATP5MC3, EIF4A2, NDUFB7, UBE2D3, GPX3, PRDX2, FXYD5, METRN, BEX1, DDT, NDUFC2, RPL13, IAPP, S100A10, G6PC2, RPL37, PLP2, BBLN, AP2M1, NOP10, TUBB2B, YBX1, RPL36, EIF1, PPIB, RPL31, TMEM176B, RPL37A, DSTN, ATP6V1G1, TOMM7, GNG5, TMEM147, SPINT2, RPL41, LRPAP1, MT2A, RPL27, RPS27, PCSK2, HSP90AB1, PKM, PSMB3, EDF1, GNAS, ACTG1, RPL29, ENO1, GCG, RPS2, TMSB4X, RWDD1, COX7C, CRYBA2, TMBIM6, RPL21, RPL38, RPL11, RPS8, RPL28, ERO1B, RPS25, RPS13, RPS15, OST4, RPL23A, NEDD8, RPL26, SEC11C, H2AZ1, RPLP0, EEF1B2, RPL13A, NPC2, HADH, RPS4X, PPA1, NDUFB2, EI24, ID1, NDUFB8, HMGB1, SNRPN, UQCRB, ARPC2, RPL7A, RPS16, RPS24, UBA52, OAZ1, SERPINA11, HSPA5, RPS6, PFDN5, BTF3, GAPDH, RPS10, CHGA, ALDH1A1, NDUFV2, BSG, COX6B1, RPL39, RPS12, SAMD11, RPSA, RPS15A, RPS27L, LAMTOR1, RPL30, GPX4, GUK1, RHOBTB3, RPS23, RPL22, MEIS2, PPIA, C12orf57, TPT1, H3-3A, GNG4, TPI1, UBB, ABRACL, SCG5, POMP, TUBA1B, RAN, ATP5MC2, EEF1A1, RPL12, UQCRH, RABAC1, PCP4, UBE2K, SMIM29, PCBP2, RPLP1, AGT, DEPP1, ST13, INS, CPE, RPL5, RPS4Y1, RPL9, CALM3, RPS11, SLC25A5, HSPB1, EIF3K, ATP5F1E, RPS9, LDHA, CALR, RPS7, RPL18, RPL3, ITM2B, PERP, PABPC1, SNX3, MT1X, PPDPF, NACA, S100A11, EIF3L, RPL35A

Column: 43588_2022_352_MOESM4_ESM.xlsx-Artemether-Supplementary_Data_2_List_of_all_marker_genes_for_the_artemether-induced_single-cell_gene_expression_data_imputed_by_TIGERS-TT
Caption: trajectories between different clusters. We analyzed the alpha and beta cells using the Seurat package**2**  List of marker genes for artemether
Genes (241): ATP5F1E, TUBA1A, EEF2, ITM2B, SERF2, SLC25A3, BSG, PABPC1, RPLP1, SLC25A6, TTR, RPL39, TTC3, RPL29, HINT1, RPL23, RPLP0, IFT25, RPS20, IAPP, PEBP1, RPL30, NACA, RPS15, RPS29, RPS27, MDK, SSR4, RPL14, RPL26, PFN2, RPL36A, SAMD11, SHISAL2B, TOMM20, PTMS, GCG, B2M, RPS27A, CRYBA2, EIF3L, RPL10A, LOXL4, RPS9, BTF3, RPS24, NPTX2, ATP6V1G1, PRDX4, HNRNPA1, EEF1A1, MT2A, RPL36, MAFB, VAMP2, DBI, PFDN5, PCSK2, FXYD3, RPL32, CD99, TIMP1, VIM, RPL23A, ANAPC16, RPL19, UQCRH, RPS10, NAA20, UBA52, RPS4Y1, RPL28, RPS3, TM4SF4, NPC2, FABP5, TUBB, TOMM7, RPS13, RPL41, POLR2L, PCP4, RPL24, SCGN, RPL27A, GPX3, COX5A, NACA2, S100A6, RPS28, RPL3, TMEM176B, TPT1, INS, RPL38, SLC30A8, RPS16, NLRP1, PPP1R1A, RPS12, MAP1LC3A, RPS26, EIF4B, ALDH1A1, RPL13A, CCNI, PAX6, RPS7, RPS17, H2AZ1, RPL18A, CHGB, CYSTM1, SCG2, RPS18, RPL18, RHOBTB3, RPLP2, RPL35A, ARL6IP4, C12orf75, MT1E, SARAF, ERO1B, RPS8, RPL11, FTH1, RPL34, RPS25, HADH, BEX1, UQCRB, MEIS2, COX7A2L, GPX4, RPL12, RPS11, MZT2B, RPS15A, RPL35, RPL37A, RPL27, SERPINA11, DEPP1, RPS6, NAP1L1, CIRBP, TUBA1B, CD63, RPL13, RPSA, CHGA, PARVB, SUMO2, GAD2, SNRPN, GNAS, METRN, GC, RPS4X, EIF3E, SPINT2, RPS14, NENF, BEX3, RPS27L, HMGN1, RPL36AL, SVIP, RPS19, RBP4, RACK1, COTL1, RPL15, COX7C, NOP53, RPS5, CPE, RPL9, OAZ1, RPS21, CLTA, RPS3A, MT1X, TBCA, GUK1, ABCC8, PCSK1N, RPL37, UBB, RPL31, SAT1, EEF1B2, ATP6V0E2, SCG3, RPL10, EEF1D, HSPB1, CALM2, RPL7A, NPM1, PPY, ST13, PTPRN, CLU, EIF4A2, CYP2E1, RPL5, COX4I1, NICOL1, RPL8, EIF3H, ATP5MC2, RPL21, FAU, COX7A2, PEMT, SCG5, RPL4, IER3, HMGN2, RPS2, COMMD6, PNISR, H3-3A, SERPINA1, FXYD2, BBLN, RPL7, RPS23, PTMA, FTL, CST3, RPL6, RPL22, MYL6, PPDPF, TMEM176A, FXYD5, DSTN, ELOB
